Gene lists read by software from the paper's tables and supplementary files (Rummagene). Names were converted to human gene symbols, whatever the organism studied; row order is not kept.

Genes (7): ATP5PF, F2, F3, F5, F7, F8, F9
Column: IJPhS-70-472.nxml--Trial_No
Caption: all the formulations was found to be less than 0.5%. In the current study, **Table 3**  DISSOLUTION PARAMETERS FOR WAX MATRIX FORMULATIONS (N=3) PREPARED AS PER 32 FACTORIAL DESIGNF1F2F3F4F5F6F7F8F9

Paper: PMC2792543
